Paper: PMC7833208
Gene lists read by software from the paper's tables and supplementary files (Rummagene). Names were converted to human gene symbols, whatever the organism studied; row order is not kept.

Column: BCJ-478-299-s1.xlsx-Synthetic_peptides-Gene_name
Caption: All heavy and light stable isotope synthetic peptides described in **Supplementary Table S1**  Supplementary Table S1
Genes (10): LRRK2, RAB10, RAB12, RAB1A, RAB29, RAB35, RAB3D, RAB43, RAB8A, RAB8B
